Paper: PMC13736604
Gene lists read by software from the paper's tables and supplementary files (Rummagene). Names were converted to human gene symbols, whatever the organism studied; row order is not kept.

Column: Data_Sheet_1.DOCX-3-Gene
Genes (5): ANOS1, DUSP6, HPRT1, PROK2, TBP

Column: Data_Sheet_1.DOCX-9-Gene
Genes (5): ANOS1, CCDC141, DUSP6, SMCHD1, TCF25
